Paper: PMC7806453
Gene lists read by software from the paper's tables and supplementary files (Rummagene). Names were converted to human gene symbols, whatever the organism studied; row order is not kept.

Column: mmc3.docx-0-Gene_name
Caption: 375 proteins uniquely present in the mucus from COVID-19 patients but not in controls (**Table S2**)  Table S2376 proteins only from COVID-19 patients
Genes (356): ABCE1 ACAA1 ACADS ACAP1 ACAP2 ACAT1 ACTG1 ADPGK AFDN AGFG1 AIFM1 AIMP2 AKR1B10 ALDH1A3 ALDH2 ALDH3A2 ALDH6A1 ALOX5 AMPD2 ANKRD13A AP1M2 AP3D1 API5 APOF ARHGAP30 ARL6IP5 ARPC5L ATL3 ATP5F1C ATP5IF1 ATP5MG ATP5MK ATP6AP1 ATP6V0A1 ATP6V1G1 B9D2 CADM1 CAPRIN1 CASP8 CBX3 CCL28 CD151 CD46 CD81 CDC50A CEACAM8 CFAP20 CFAP300 CHCHD2 CHP1 CKMT1A CLC CLEC12A CLIP1 CNPY2 COL1A1 COL3A1 COL6A3 COPS6 COX5B COX6B1 CRK CSNK2A3 CTBP1 CTPS2 CUTA CYB561D2 CYB5A CYB5B CYC1 DAD1 DCPH1 DDAH2 DDOST DDX1 DERA DHRS7 DHX15 DLD DNAAF1 DNAAF5 DNAI1 DNAJB11 DNPH1 DSG2 DTYMK DYNC1LI1 DYNC2LI1 EBP ECI1 EEA1 EIF3A EIF3K EIF4G1 EIF4G2 ELAVL1 ENOPH1 EPCAM EPPK1 ERLIN1 ERLIN2 ERMP1 ESYT1 F9 FABP1 FBXW9 FKBP15 FKBP3 FOLR3 FXYD3 GLTP GMIP GNG2 GOLM2 GORASP2 GOT2 GPC4 GPS1 H1-3 H2AZ2 HADH HADHA HADHB HDHD2 HFE HLA-B HLA-DMB HLA-DRB1 HMOX1 HNRNPUL1 HSD17B10 HSD17B11 HSD17B4 HUWE1 IFI16 IFT122 IFT140 IFT22 IFT38 IFT52 IFT88 IGF2 IMPDH1 IPO7 ISOC1 IVD JUP KHDRBS1 KIF21A KYAT3 LAMTOR3 LAMTOR5 LARS1 LBP LCP2 LETM1 LITAF LMO7 LPA LPCAT3 LRRC46 LSM8 LUC7L3 LYPLAL1 MAPRE3 MASP2 MBOAT7 MCU ME2 MGST1 MIA3 MISP MMP1 MMP2 MOB3A MPI MPST MT-CO3 MTAP MTCH2 MTM1 MX1 MYL11 MYO1E NAA16 NCBP1 NCLN NCSTN NDRG1 NDUFS1 NECAP2 NIPSNAP3A NME3 NNT NOMO3 NRDC NT5C3A NT5DC1 OAS2 PACSIN3 PAIP1 PAXX PCYOX1 PDXDC1 PF4 PFAS PFDN2 PGGT1B PHF5A PKN1 PLBD2 PLCB2 PLCB4 PLD1 PLXDC2 PML POR PPME1 PPP2R5E PRG3 PRKCB PROM2 PRPF40A PRPS2 PRPSAP1 PRSS22 PSMC4 PSMD1 PSMD7 PTGDS PTK7 PTP4A2 PTPN1 PTPN23 PTPRF PYCR3 RAB13 RAB3A RANBP3 RHEB RHPN2 RP1 RPL11 RPL23 RPL3 RPL32 RPL8 RPN1 RPRD1B RPS15A RPS16 RPS2 RPS6KA3 RRAGA RRAGC RSPH14 SAA1 SACM1L SCGB1C1 SCIN SDC1 SEC11A SELL SERPINB4 SERPINE2 SF3B1 SF3B3 SGTA SH3BGRL2 SH3BP4 SHMT1 SLC15A4 SLC25A3 SLC25A5 SLC25A6 SLC2A1 SLC3A2 SLC44A1 SLC4A1 SND1 SNRPC SNX27 SORT1 SOWAHD SPCS2 SPCS3 SPPL2A SSBP1 SSR4 ST3GAL1 ST3GAL6 STARD10 STT3A STT3B SUCLG1 SULT1A4 SULT2B1 SYPL1 TAP1 TAPBP TBL1XR1 TBXAS1 TCF20 TCIRG1 TCTN3 TECR TEKT1 TENM4 TGM1 THRAP3 TINAGL1 TMBIM1 TMED10 TMED2 TMED7 TMED9 TMEM132A TMEM205 TMEM231 TMEM43 TMEM59 TMPRSS11A TMPRSS11B TMT1A TNFSF10 TNFSF13 TOR1AIP1 TOR1B TRADD TSLIG3B TSPO TST TTC38 TUBA1B TUBAL3 TYROBP UBA7 UFM1 UPK3BL2 UQCRC2 VAMP7 VASN VDAC1 VDAC2 VDAC3 VNN1 VPS35L VPS37B VSIR WASHC5 WDR19 WDR35 WDR5 WDR82 XPO7 ZMYND10

Column: mmc2.docx-0-Gene_name
Caption: proteomics datasets (including fold-change and p-values for the two groups comparisons) are provided in **Table S1**  Table S1Differentially expressed protein statistics
Genes (82): AGT AHSG ALDH3A1 ALDOC ANXA1 APOB APOH ASS1 BIN2 BPIFA1 BPIFB1 C9 CAND1 CDV3 CHL1 CHMP4B COPG1 COTL1 CRNN CSRP1 CTSS CXCL1 DAG1 DEFA3 DSG1 DSG3 EFHD2 EML4 FASN FBLN1 FBP1 FCGBP FGB FGG GBP1 GMFG GOT1 H2AC14 H3C15 HBA1 HBB HEBP2 ICAM1 IL16 LAMP2 MSLN MUC2 MUC5AC MYL6 NAGA NAGK NAPRT NUCB1 ORM1 PACSIN2 PCMT1 PDCD6IP PEBP4 PLAUR PLEKHO2 PLTP PRB1 PRR4 PRSS8 PRTN3 RAB11B RAB3D RNASE4 RNH1 RTN3 SCGB1A1 SCPEP1 SERPINA1 SERPINA3 SMPDL3B TYMP VMO1 VPS29 WDR1 YBX1 YWHAB ZG16B
